Paper: PMC10241811
Source: Rummagene, which extracts columns of genes from supplementary tables. Genes are given as human symbols even where the study used another organism, and not in the table's order.

Column: 41467_2023_38972_MOESM2_ESM.pdf-12-NOL4
Caption: Peer Review File
Genes (7): ABR, C2orf80, FILIP1L, KCNA5, NR4A3, PDE4C, RAB36

Column: 41467_2023_38972_MOESM1_ESM.pdf-18-ADAMTS3
Caption: In Dataset **1**  Supplementary Information
Genes (25): AGRN, ANKRD55, BNIP5, C2orf80, CAMK2D, CCDC68, CEP83, CYP46A1, DDRGK1, FHIP1B, FIP1L1, GLRA3, HECTD2, KCNA5, KLHDC8B, LGI4, LMF1, MED4, NFKBIE, PALM, RAB36, RPL36, SCN3B, TMEM54, ZFTA

Column: 41467_2023_38972_MOESM1_ESM.pdf-25-Gene_Symbol
Caption: In Dataset **1**  Supplementary Information
Genes (9): BAIAP3, FREM3, GSG1, HDC, NEK2, PPEF1, PWWP3B, SPON2, TWIST2

Column: 41467_2023_38972_MOESM1_ESM.pdf-26-Gene_Symbol
Caption: In Dataset **1**  Supplementary Information
Genes (10): ARHGAP28, BAIAP3, C2CD4C, CARTPT, GSG1, HDC, KCNG1, NEK2, SPON2, TWIST2
